Paper: PMC9326056
Gene lists read by software from the paper's tables and supplementary files (Rummagene). Names were converted to human gene symbols, whatever the organism studied; row order is not kept.

Column: Table_4.xlsx-sheet1-Id
Caption: the GSE65858 database were downloaded and prognostic biomarkers were identified using Cox analysis ( **Supplementary Table 4**)  Cox analysis of prognostic genes in GSE65858  Click here for additional data file
Genes (1318): EIPR1, HLF, GDPD4, IMPA2, SLC60A1, EPHA8, EXT2, FOXS1, SLC2A6, HBA2, RPRM, CD9, KRTAP21-1, TRIM45, LAMB4, ZUP1, NPTX2, SLC25A4, SH2D5, GPR146, ARPC3, EIF4G3, CXCL17, PLXNB1, CLCA4, RALGPS1, COQ2, DYSF, DEFB106B, RAB29, HBB, ARHGEF28, EHF, PRAMEF4, PROM1, FCHSD2, AEBP2, DNAJC9, ARHGAP32, GJA3, MEIG1, CYP46A1, L3MBTL3, CANX, CYP2S1, C1QTNF9, KANK4, SPARC, ENTHD1, THTPA, MSC, SH3GL2, ALPK2, TGM2, PANK1, TSHZ3, SIL1, FPR1, TPD52L2, FSTL3, HBG1, CLDN22, ETNK2, BCL6B, ZNF300, USPL1, LRRC1, RAD23A, TEX11, PPP4R4, PDGFRB, ASF1B, ALKBH4, THBS2, ANGPTL4, BRD7, BGN, P4HA1, HPR, SFXN2, ANO3, AACS, FJX1, GATM, DCLRE1A, MFSD6, HAUS4, MARCO, FANCE, SLC9A2, TSHR, SEC14L1, DTX1, XIRP2, MID1, GIPC1, SHBG, HGF, RASSF9, ZNF618, MANF, DNAJC3, PCDH12, AKAP14, LRRC3, WDR86, IFIT2, ARK2C, PLAUR, SELENOM, NAA10, OR11H1, FBXL2, STC2, TICAM2, SAMD14, RGMA, ATL2, NFE2, PDIA5, FA2H, SKAP2, ITGA7, MRAS, OSCAR, TSPAN3, IRX6, DSE, GABRP, FUT3, MEGF6, OTOP3, DENND2B, PRR12, CSRNP2, PTPN20, CALU, PHACTR1, GSS, PLXNA2, DDX46, ITGA11, CDS1, PRKX, COPS4, CSAD, TWIST1, PEA15, DLX4, SLC26A9, BCL2A1, B4GALT3, TSSK2, C5, RILPL1, PAFAH1B3, CHADL, SPANXN3, AMIGO2, CLCN3, PRELID1, SLC25A5, MATCAP1, CCNA2, ZNF195, CFHR2, ANGEL1, NUDT13, ENG, REV1, TMEM47, RNFT2, TMEM204, DMTN, IL36G, RTN2, SLC25A23, ADD3, RASL10A, DSC3, SLC25A29, SREBF2, SPDYC, ATP2B3, KAZALD1, GTF3C2, SH3BP2, CMTM2, RTKN2, IMP3, TMEM134, SHMT1, C1GALT1, TNPO1, ALDH2, ELF3, CDH1, ARHGEF16, CCL3, FCGR3B, ACER3, ZNF517, FAM3D, GRAMD1A, NUDT21, ABAT, MCTS1, ADAMTS5, SARS2, SLC9A4, DERL1, IL22, N4BP3, SNCA, NABP1, FRAT2, WDR62, NKX3-1, MGAT1, GCHFR, MYOZ2, STOX2, RGS19, NAT10, KCNS1, MYOD1, SGMS1, NEK6, NFIX, ILDR1, DCAF4L2, VAV3, SLC43A2, SLC6A4, CMTM3, DACT3, ENTPD3, PLCL1, PSMD13, MTHFD1L, TNFSF15, MEIS1, SPATA18, CA4, OR4M1, COL6A3, PRAMEF13, RAB11FIP5, SUSD5, DCLRE1B, TMPRSS2, TBXAS1, FAM3B, DBNDD1, MFAP3, ATP1A1, GRIK2, ADAMTS6, LTF, SLC44A4, RAB2A, PIGW, OR4A16, DEGS2, CD68, MYH14, DYNC2I2, DNAH12, LRRC32, PYCR1, RAP1A, SALL3, PLXNC1, TM4SF18, CNP, KRT18, ALG8, ZNF471, DLK2, SPTBN2, FAH, PIR, SLC1A5, KCNJ8, CACNA1H, TBX6, FCGR2A, YEATS4, ANKRD35, CMIP, UPK3BL1, METTL9, LRRC26, XPNPEP1, CHGB, NID2, TAGLN, IGFBP7, ZNF281, ABHD17C, MARK1, ENOPH1, INPP4B, RHOQ, NOCT, SDSL, COL18A1, H3-3A, METTL2A, SACS, UBE2Q2, LRRC23, SH2D4A, MAP3K20, UGT1A7, GAL, TM7SF3, MALL, PRR15L, MNDA, SBK1, ELMOD1, RAD52, PAX9, H3C6, CALHM2, SH3RF3, CSNK1D, CAP2, OR1B1, ADA2, NAA11, CALML5, EXOSC8, CSDC2, NECAP2, KRT80, RIC1, FCGR2B, RNF216, PARP8, ABCB4, MCCC2, JCAD, LACTB, PHKB, SCG2, NMU, TLE5, FLNC, DIP2C, CYP4F12, SNRPB2, ERMN, GPR83, FAF1, ADGRF3, EEF2K, UGGT2, ADGRL4, IVNS1ABP, PGAP3, JUN, LRRC25, HBS1L, AHSP, DENND5A, CD99L2, KIF12, TRIM32, SESN2, FSTL4, NDE1, SLC38A6, ALOX15, SIRPA, PEPD, PLEKHH3, SMC3, KLRF1, OSM, PDE4A, AASS, ADGRF5, SEZ6L2, ABCA13, RUSC2, FUT2, DPEP3, IGSF3, KCNN3, KCNAB2, SEL1L, GPANK1, CD200, FBXL17, MGST1, OLR1, EPHX3, COL5A2, CFAP53, DPH2, SCNN1A, MAGEH1, SNRPD1, NPAS2, RHOV, SIGLEC7, GPT, CD300A, ANTXR2, SLC41A2, RBBP4, MCHR2, HDGF, TM7SF2, CIDEB, MAP7D3, SSTR3, SLC16A3, SATB2, HMX2, LINGO1, ANKRD1, COL5A1, PMM2, GCLC, GSTA4, TAS1R1, P2RY6, KIF21B, OAZ2, FN1, LPL, MAL2, IGF2, WASHC4, WDR24, ADPRH, KIF5A, CLIC4, AP2A2, FDXACB1, DNAJC24, RHOJ, EVA1B, ENY2, TSPO, CCL3L1, TFF3, CXCL5, SLC10A7, TIE1, IFT172, DCAF5, ZFYVE26, CDH12, FMOD, SOX21, TFAP2B, EPPK1, MXD3, ACAA1, GPSM1, OR2T6, TMEM108, HEATR5B, FGR, TAMALIN, DLGAP1, CYRIA, PLLP, DEFA1B, PDZD2, PIAS3, TLR5, SERINC4, TPM1, FHIP1B, PER3, PRR4, MATN3, ROBO4, CCL3L3, PITX1, SLC17A9, MFN2, CENPA, AGR2, MRTFB, WNT2, SMPD1, NUTM2D, PLOD3, CCL1, CLEC17A, TOM1L1, NCOA6, TUBB1, ZNF57, DAZL, TPP1, SOX11, TBC1D16, AEN, UGT1A6, ECH1, WASHC2A, CDH10, GPRASP3, CASZ1, HSPA2, EYA4, ICAM2, HBG2, FPGT, SAMD4A, ATR, ADAMTS9, COL4A1, PLA2G4B, CD300LF, ZNF8, DCAF4, GLS2, RAB13, CAPN13, CYP2C8, ANKLE1, SIRPD, GRPEL1, OSCP1, UGT1A10, CPQ, TTYH3, NPR2, ABHD11, HSPA4L, BBS1, PPEF1, THSD4, OXCT1, CNKSR2, TIMM10, TRDN, PLS1, VWF, CCDC13, GYPE, ARHGAP23, RAB25, MAP1LC3B, TMCC3, GFUS, GPM6B, CCN1, SLC2A14, ZNF143, FAM47B, HSD11B1, MED12, DCBLD1, SCNN1B, FOXN3, CNPY1, NUMB, CAMK2B, ITGAX, ANKRD20A1, PLA2G4F, LAMC1, SLC6A17, SLC25A24, CEACAM5, THAP11, ARL6IP1, SUSD2, CPSF1, PDE8A, SGPP2, ARHGEF2, RGS4, KRT19, SMAD2, DMAC2, TAF15, PPL, ZPLD1, CGN, CLDN7, JMJD8, MKI67, CEMIP2, ACSL6, DNAI3, SLC11A1, IKBIP, ADA, PLAGL2, PLCH2, RLBP1, DENND3, ITGA1, ZFP3, CD63, RETSAT, SOX2, PADI4, EDNRA, DEFB124, TREML2, RFNG, USP27X, CCT6B, GDE1, TGFBR3, IL6, CNOT1, AHSA1, PEAR1, DACT1, PIEZO1, UQCRFS1, SPTY2D1, ELL, ST6GALNAC1, CYP2C18, SLC35F1, PARD6B, CCDC146, COQ9, PTPRM, GDPD5, DDX60L, EYS, MPP1, TBC1D21, CKMT1A, UBLCP1, PHLDB1, UTP6, VAT1, MEGF11, AP5Z1, MOB3A, POF1B, POLR2C, VCAN, ROGDI, RAB31, PTH1R, GRHL3, CLEC18C, MICAL1, TNFSF8, SLC26A6, CHST9, HADH, RUNX1, RBM11, FOXP2, LAMA4, CLEC10A, E2F3, PRRG1, NKX2-3, COL6A1, GLTP, NSMCE4A, SCYL1, METAP1, IMPDH1, CCNQ, CCNO, BCAM, CCR1, G0S2, ELK3, RAB4A, RRBP1, CAMK4, YPEL4, ASAH2B, OR10J1, DAZ4, PPFIBP2, HAND2, HBD, RBMS2, STX19, IL33R, NMT2, MMP25, SGIP1, TUBB8, GREM1, SCPEP1, PAG1, POMP, TMEM88, CLEC2L, MAOB, HPX, EVA1A, BNIPL, FAM47E, IL34, TTYH2, RBMY1A1, G6PC1, HLX, DDIT3, ACTA2, ALG5, ZNF449, OLFM1, TMEM14A, PTP4A2, PTPN13, CEBPG, SYDE1, HOXD4, SSX4B, PGD, RPL27, SYCP2, ACKR5, COPA, TDO2, PDGFB, CNOT2, TRIM23, APLN, STX7, ZNF750, FRMPD4, BSPRY, EMILIN1, GSTM3, MAGEA4, A1BG, SCG5, VAC14, HECW2, GLIS3, CEP68, CXCL2, AUH, IQSEC1, PKD2L1, GAN, SMARCD1, KIAA1671, THBS1, TACSTD2, GPR4, PDK1, TECR, CDC42EP4, QTMAN, ABTB1, FCGBP, ING2, COL10A1, PARD3, LHFPL2, CRELD1, PLIN2, DOK3, PARS2, ABTB2, ALDH3B2, DLG5, PRDM4, SULT1E1, CSHL1, THY1, RRP8, PPP1R18, DISP2, TRIM74, NAIP, LHB, OLFML2B, ADI1, FUZ, ZBTB46, KMT5A, NOX4, GOPC, TF, NHERF1, RAI14, SRD5A2, BAZ2A, ATP2B1, MEIS3, RIC8A, ZNF778, RPL27A, BMP6, EFEMP2, LIPH, TTLL12, PAK6, COX8A, SCGB2A1, EPX, MAP4, TRIM7, ARHGEF17, RABAC1, AKAP1, NTN1, PLAAT4, SRSF2, VGLL3, SEH1L, RWDD4, GSTT1, MAGEA10, INSC, CYTL1, CD81, NYNRIN, ZNF488, GCGR, IGFBPL1, MYO1B, KCNK3, CALD1, KDELR2, CXADR, VWA3B, BASP1, PHYHD1, CCDC42, CHODL, EPHB6, UCN, CTF1, WDR88, SIGLEC14, NCF2, NDUFC1, MAP3K6, ZWINT, MANSC1, GGT6, FADS3, MTDH, GLIPR1, INTS8, SERINC3, PARD6G, SORBS2, LRRC37A, TREM1, NFATC2IP, PPBP, POU4F1, SLC9A9, COL4A2, ESM1, BCORL1, GPD1L, TMEM26, C5AR1, PLOD1, OTOR, PMF1, NGF, RHBDF2, TSC2, INPP1, PDIK1L, EPHA3, ZNF10, SLC25A35, ARMCX6, MSL3, LRIG3, PAOX, MAGEE1, ALYREF, CLDN10, TMEM59L, PRR16, IMMP1L, MARCKS, C8G, COX5B, MYPOP, ATP5F1B, SHROOM2, ECI1, PAPSS1, SACK1E, SIX2, FTH1, NR2C1, MEIS2, RORB, MMP1, RAVER2, AGPAT3, SFTPB, HK3, POLR2I, SH3D19, HCFC2, MMP3, MYCN, E2F1, YIPF5, ATP10B, FERMT2, OLIG2, GOT2, CNNM4, GABBR1, WFS1, SYTL1, FAM135A, GPX8, ZNF469, ATP13A3, LDOC1, EIF2S1, PIGY, GPR156, EFR3A, OTX1, GINS3, NPNT, ACAD11, SUSD4, ZMYM5, GPD2, FPR2, UTP23, ARPC5, NNMT, ENC1, RASD2, KRTCAP3, HIGD1B, SLFN13, ADK, SCGB3A1, CBL, ZNF232, ADAMTSL2, HOOK2, ATAD2B, VSNL1, PVR, RNF122, PGF, FUNDC2, RNF207, PSMG2, ANO6, CEMIP, LYZL6, IHO1, COL1A1, MIPOL1, RIPK2, CDC16, CHSY1, DHX37, OAF, OR52B6, PRDX4, HAPLN1, CLC, AKAP13, FBXO21, FGF23, EPN3, PHACTR4, LCE1E, SERINC1, VTI1B, GRB7, ADH7, LMF1, SLC52A2, TAOK3, ADAM12, ESAM, ZNF41, GIT2, TLN1, PRLR, ITPRID1, PALB2, NT5DC1, CSF2, ISL1, ZBTB7C, TBC1D1, EPHX1, ATP5F1A, SLC2A3, AKAP8, MSMB, SNAPC1, SIM2, GUCA1A, BCAR3, PKP4, CCN2, CILK1, UBE2NL, MS4A4A, STARD8, MAGEL2, APH1B, PCDHA12, CAGE1, IL20RA, PLAU, C4BPA, PXN, EGFL7, GOSR2, THAP9, SCNN1G, HBA1, CTSB, PLGLB2, GDNF, PAX6, MCAM, SACK1D, ZDHHC20, PHLPP1, LAIR1, PTPN6, FKBP14, ANGPT2, PTCH1, ZNF467, PI15, TCF19, LCN2, TPRG1, ALDH1L2, KCND2, AXL, ENPEP, NR1D2, FOXQ1, TFPI, LNPEP, CIT, FAM50B, FUT8, ZNF395, MSI2, TRIM29, STK10, ASTN2, ALDH3A1, AGFG2, RNF40, PWP1, PER2, IGSF5, SSH2, SPRR3, RAPGEFL1, WDR91, PAPPA, SCGB3A2, ATP9B, CARS2, CITED2, PTPRZ1, NFIA, SIGLEC12, PRODH, PMEPA1, CADM4, MPRIP, RAD51, NAA40, FOXI3, TMEM115, OR51M1, BRINP3, ENSA, ZEB2, GBGT1, RALGPS2, CAPNS1, SYNC, CDH2, SLITRK4, KEAP1, MYO5C, ZNF827, TUFM, SERPINA12, C3AR1, PTMS, PTX3, POSTN, FANCA, PTDSS2, DLEU7, TSHZ1, SERPINH1, CERCAM, SPP1, ZP4, UBTD1, RC3H1, HEYL, PYDC1, UGT2B7, ANKRD22, ERBB2, BCO1, TNFAIP6, PNMA1, COIL, ZBTB14, GCNT3, SIGLEC5, LMO3, PUM2, ITGA9, POMT2, LYPD3, AQP9, COX11, HES5, PPP1R12A, SCIN, S100A13, CX3CL1, SYVN1, TCP11L1, CKMT1B, MACROD1, AGMAT, RAB40C, ATP1B3, LARP7, KLK1, HERPUD2, KIF22, FOXA1, NHSL3, ITGA5, EXOC5, STRN4, BOP1, GPX2, CDC25B, COL8A1, TAS2R43, WSB1, DHRS7, E2F2, MAGI3, NCF4, DNAJC21, HOXA1, ZMYND12, DACT2, PHETA1, PIGN, IGFL1, MAST2, MFGE8, DGKE, GPR84, NOXO1, HSPH1, KRT24, SRI, NFKBID, MRI1, METTL2B, AFTPH, VAT1L, F2RL3, RARG, CENPU, UBE2E1, TMEM200A, CGB5, B3GALT4, ALG11, RHOG, SERPINE1, ZNF12, ANKRD30A, AEBP1, GPC6, INHBA, PRSS23, IGSF9, GRIA3, STIMATE, FAP, P3H1, UTP20, SIGIRR, LSM8, NCOA3, NFE2L2, RCN3, MMP11, EPHX2, GHITM, VTCN1, CD300C, LCP2, LRCH2, ZNF181, PTPRG, LSAMP, RFX2, ST3GAL2, IRF2BP1, CDH23, PIGR, MED24, LRRC15, RPA1, CALML3, HCN4, TRAM1, ATE1, ADGRA2, DDIT4, GLCE, TWF2, GADD45B, NUTM2F, RAB3IL1, RAB43, ALDH3A2, AIMP1, DCSTAMP, GBP6, SPAG4, MAZ, ARAP3, RGS16, TFF1, ATG4D, ZSCAN16, HELLS, OR9Q2, DLG3, ZNF75A, CHRNA3, TMEM181, FXYD5, CSTB, NCLN, TMEM41B, CHPF2, PRPSAP1, RGS2, PGM2L1, CENPM, DMBX1, POLDIP3, COL1A2, RELCH, CLEC4A, FBXO25, PTPRR, BORCS5, TMC5, PPP1R1B, KLF6, MAPK1, MPZ, ACTN1, BICD1, MOSPD1, FADS6, CAMK2N1, KCNK17, CREB3L4, IBSP, TCEA3, RAB9B, CRB3, LATS2, DAB2, FCRLB, ATP6V1C1, HOXD3, RIPOR1, GJA5, ANXA7, S1PR3, MACROH2A1, VPS13D, ZNF541, SHANK3, FAM78A, KIF11, KYAT3, SHOX2, ZDHHC1, SCTR, TEF, DCLK1

Column: Table_6.xlsx-Table_6_geneCoef_new_11-Gene
Caption: and MAP7D3 were selected to build the risk model ( Figures 3A, B , **Supplementary Table 6**)  The Coefficient of risk model based on the Lasso Cox regression  Click here for additional data file
Genes (11): OAF, N4BP3, PLXNB1, ZFP3, INTS8, LMF1, PPFIBP2, PLAU, IL34, MAP7D3, KDELR2

Column: Table_3.xlsx-Sheet1-Down-regulated_in_cancer_and_associate_with_better_survival
Caption: DEGs associated with TSCC. These were used to construct a weighted co-expression network ( **Supplementary Table 3**)  The interacted genes from Cox analysis and the comparison of cancer and normal tissue  Click here for additional data file
Genes (449): RCSD1, RMND5B, FAIM2, ZZEF1, MTMR12, CYP4X1, NFIC, TRIM35, WDR19, DAPK2, ZNF763, TCHP, GRIN2C, ADAM33, AHCYL2, USP19, TBL1Y, OGFRL1, BLNK, CCDC149, UBAP1L, MAU2, DNM2, ZNF862, CCDC146, TCN1, ZNF442, NICN1, RAMP3, ANO8, F5, PKD1, P2RY14, LRRC20, IKZF4, ZNF501, FAM162B, N4BP3, FAT4, RNF224, KANK3, DENND1C, CAMK1D, RPS6KA5, SCARA5, POLH, NCALD, ZC3H6, SACK1E, KIF27, CFP, ABCA7, EPC1, ZSWIM4, TLR5, SBF1, TCP11L2, ZNF570, RAF1, PRKCH, RASGEF1B, SH2B1, TIFA, LCORL, ZNF44, WDTC1, ABCB1, DCLRE1C, CACNA1D, GAK, KIF13B, CYB561D1, JADE1, ACOX3, PYROXD1, LIN54, CCDC30, RAMP2, TSHZ1, NCOA1, RASSF5, MAP3K1, ABCD2, ZBED3, RREB1, DTX1, CRACR2B, TMEM150C, C1QTNF7, ZNF214, GLTPD2, MTHFR, SLC5A9, NFIA, SH3BP5, WDR62, MYO5B, XCR1, VILL, SLC13A2, ZNF844, AMY2B, MBNL3, RGS13, RNF225, LRRC56, MON2, ADARB2, TPRG1, HACE1, EHF, SIM2, SGSM2, NXPE4, ARID4A, CD5, ZCWPW2, ZNF546, CGNL1, HECTD4, ATXN7L1, SHMT1, A2ML1, CHDH, GRAMD1C, NFKBIZ, GIMAP1, PPM1M, CFLAR, CD40LG, MADD, SLC25A23, TNRC6C, PTPRN2, ZNF662, BHLHE22, USHBP1, KAZN, PCF11, ZNF41, KL, RND1, ZNF135, RNASE13, ATOSA, SESN1, ANKRD28, FUT2, ADCY4, NCOA2, PARD3B, EPB41L4A, PCP4L1, ZNF426, RUFY3, PXMP4, DUSP16, CCDC159, GMPPB, DDI2, ZNF577, PLD4, GPRASP1, FEM1A, FUCA1, FAM107A, GPR55, TMC1, HLF, ZNF20, PHACTR4, ZBTB49, YPEL3, ZNF347, TMEM220, PDZD2, ANKMY1, PPIP5K2, NYNRIN, TRIOBP, PITX1, ATP2A3, CYP7B1, PTPN18, SIDT1, NOS2, SIGIRR, SPATA32, GOLGA8N, TJP3, EPB41, MAP3K14, CUBN, TMSB4Y, SMIM14, C16orf96, PLEKHG7, DOC2B, ZFP14, ANKRD13A, AQP5, ZNF837, ZNF852, KLB, IPCEF1, WDR37, DUOXA1, AVPR2, C20orf202, ANKRD55, AGBL3, NBEAL2, FOXO4, RALGPS1, ATG9B, SYNE3, NPY5R, PER2, CCDC97, HIPK1, ZNF100, ZNF879, NBPF26, OXNAD1, CSK, FAM120C, IRAG2, TXK, C6orf132, NCCRP1, VMAC, GNMT, LIPI, SLC18B1, GARRE1, PLXNB1, EVA1C, ATP9B, ZNF33A, ART4, ARHGEF3, CBX7, KLHDC1, ZNF791, DNAH1, UBN2, CLEC14A, PP2D1, TTC21A, C3orf49, LIPE, ARHGEF6, EZH1, FAM107B, TIAM1, PCM1, ZNF619, LENG9, ZNF554, CDKN1B, NTN1, FAM193A, APPL1, SLC23A1, VWCE, EPHX3, TMEM80, CREBRF, RNF150, SLC46A2, ZNF564, TBC1D17, HDAC6, LIMD1, ACAA1, KIAA1328, USP6NL, ZNF561, MAP1LC3A, AQP1, AACS, TCEANC2, CENPC, KMT2C, SLC35E2B, ERBB3, ZNF836, LRRC74A, WDR48, ZNF491, MASP2, AGO4, GIMAP6, ZFP82, TESK2, CDK19, USP9Y, TTC34, NAGK, KLRB1, ITM2A, CABLES1, FAM177B, CPEB3, FAM221B, ZNF677, MBTD1, DEAF1, MAP3K6, CYP8B1, SCYL3, NKX2-3, DMBT1, IKZF2, TCEANC, CFAP184, KIAA1217, ARHGAP26, RAB37, AHDC1, CA5B, ZNF493, MED16, SPNS3, RGS5, CAPN7, IKBKB, ZNF441, INTS10, ZNF540, RSPO1, PSD4, NISCH, GDF7, PNPLA7, CPAMD8, ZNF132, SHE, ADH6, ALDH2, ZKSCAN7, CYP27A1, ZNF625, BOC, IL34, FAM3D, PBRM1, MTF1, CLDN10, ITSN2, AZGP1, KCNIP2, PRDM2, PER3, DPY19L3, PLSCR4, SASH1, C17orf107, GYPC, ARHGEF10L, IFFO1, MLLT6, CELF2, FNBP1, GARNL3, ZNF823, NRIP2, LMF1, USP54, SPSB3, ZFP28, SPNS2, ZFP2, TRMT44, ECHDC2, ATXN7, KLRF1, HCAR1, NOSTRIN, RDH13, SPINK7, PDIK1L, ZNF671, GRHL3, SATB1, HOOK1, ELF2, IP6K1, GNG7, ZNF566, SAMD10, PPARGC1B, USP4, TOP2B, GPRIN2, TADA2B, GH1, MAST4, PAQR8, IFT140, LPIN1, SPACA4, EXPH5, ZNF382, PKLR, FRZB, ODF4, MAGIX, RAB11B, BEND5, LMO4, PIK3C2B, MANEAL, GPR12, DENND2D, VPS13D, HERC1, TMEM132C, STK38, PTPN13, ZFP3, PITPNM3, YTHDC2, TRPS1, IL17A, PAOX, ZNF197, KIT, MEIS1, D2HGDH, FCN2, IL26, SNRK, RBSN, SEMA4D, SH2D4A, ZNF596, IL20RA, ZNF471, FRAT1, IQCK, ULK3, GIMAP7, INSR, GTF2IRD2B, FAM13B, ZNF799, PPFIBP2, MPND

Column: Table_3.xlsx-Sheet1-Up-regulated_in_cancer_and_associate_with_poor_survival
Genes (551): KPNA2, GABRR1, G6PD, LIMS1, PDX1, PHF5A, CCL26, AGPAT4, SUMO1, SLC2A9, HSP90AB1, ATG5, DIAPH3, FAF2, PRELID2, AMZ2, UGGT2, NOP58, TOMM34, CNIH4, SH3KBP1, NCSTN, INTS8, SKA2, NONO, GLA, LGALS1, MTDH, PAFAH1B2, GPR87, TMEM236, RYR2, CYRIB, POU6F2, SPG21, KDELR1, PAH, STRAP, RPL26L1, OAF, AURKA, DHX16, MCEMP1, OSGIN2, ITGA5, ATIC, VCX3A, EQTN, CHD1L, B4GALT3, HSPA5, ORC5, UGGT1, PPP1R14C, RTN4R, ABCF1, CSF2, ULBP2, BCAM, C7orf25, KLF7, ARSI, COLGALT1, AARS1, NOLC1, DNAH14, KBTBD2, BASP1, TEX19, DSE, INSIG2, UIMC1, APP, RAB5C, FOXA2, ASCC1, OSTM1, UBQLN1, ALDOC, SEC14L2, DSG2, HMMR, STC1, PYGL, SLC29A4, NEK6, ANP32A, AKR1C4, HTR2C, GNGT1, TNFRSF12A, ZDHHC16, IL1A, FAM169A, NIP7, TES, GOPC, NME7, CHRNB4, PSMD2, WDR54, PANX2, FOXL2NB, SMYD3, ELAPOR2, NSMCE2, AIDA, C9orf153, PSMD10, PDCD10, CT45A10, SLC38A7, KLK4, CCT4, DDX18, NPTX1, PRPS1, ATRN, LAMB3, CBY2, TOR1A, DDX53, ASMT, JKAMP, HSP90B1, WDR75, SLC30A10, RPN2, LSM12, HBQ1, NUDCD1, DIABLO, SNX10, RNF121, STX3, MKRN3, PRR11, SLC7A6OS, PRAME, MAGEA4, ACLY, DOLK, TENM2, NPW, GAST, PMFBP1, ACTN1, LCLAT1, AGPS, TSEN15, MSC, MTHFS, RCN1, GNG10, EIF2AK1, SLC5A12, MNAT1, NMUR2, GNA12, PNMA1, MYO1B, C5orf15, ERCC3, SUPT3H, ADRA1B, FKBP14, SPINK4, MRPS23, TRABD2A, HMGXB3, MAGEF1, H3C3, HEXB, DDIT4, IRAK1, SOX1, OLR1, CORO1C, DNTTIP1, MED15, CCBE1, CHGB, CALCA, ANLN, FAM216A, TSN, CERS2, PAPPA2, PGK1, CBX3, MRPL47, FRMD5, SHC1, GEMIN2, BMS1, NCBP2, C3orf52, ADA, BRMS1L, CMIP, UTP6, TMED7-TICAM2, MARK4, FUBP1, EMC8, MMP14, FCGR2A, KIF1A, CFDP1, LHX1, RNF26, POTEF, E2F4, PIGS, GATAD1, ZNF639, CYB5B, STC2, TPP1, UCHL1, ADD2, ERP44, MORF4L2, POLD2, TLCD5, CSGALNACT2, KIF7, GLS, KDELR2, TMEM9, LIMA1, GNPDA1, PSMD11, MSANTD3, FUBP3, RSPO4, ADAM17, P4HA1, LASP1, CALU, PGM3, TMEM87B, RCN2, PSMC2, SLC25A17, IAPP, DCAF13, FOXB1, SNW1, CBFB, UHRF2, DDOST, CRKL, EGFR, STARD3NL, KCNH3, BAG2, SLCO1B1, SENP2, MAP7D3, MXRA7, ADTRP, STX1A, SFXN1, PPIL1, GGCT, CSNK2A2, OSTC, SLC38A6, ALX1, TRPC4, PPHLN1, RTTN, RAB32, PDIA3, TDRD5, DCBLD1, G3BP1, PLOD2, YARS2, RALB, STEEP1, NKRF, STIP1, ANXA5, SHCBP1, CDC27, IGSF11, SMS, DCUN1D1, PLAU, POLE3, TMEM177, ZP1, SLC16A3, CFAP20, PSMD5, CKAP5, KLK9, PTDSS1, ZNF697, GPR50, USB1, ALG3, TCFL5, PTGES3, SLC39A1, INHBA, HNRNPK, KCTD5, FAM120A, CT45A1, NEU1, FAM3C, SFTPB, TTC9C, H2AC25, FBXO7, PJA1, SLC35A2, TMEM92, ANO1, CRCP, NMD3, TBPL1, HSP90AA1, AP2M1, AATF, PITPNB, STARD4, ZCCHC12, MANBA, GFY, TMEM230, NUP93, CHRNA9, MTHFD2, UBE2A, RASGRF1, VCF1, AXL, BCHE, TLR2, TRIM10, MAGEC2, ASNS, GPR180, NUDT11, HOXA1, USP14, NETO2, FEZ1, CMSS1, LAMA3, PARN, GANAB, UBE2E3, CAV2, SLC25A32, NIFK, TRPA1, ITGA3, SLC2A6, AMIGO2, ARL6IP1, C1QL1, ZNF281, DKK3, COX7A2L, CCT3, YWHAQ, SRSF9, WNT7A, GDI1, ACTL6A, ZP3, G2E3, AP2B1, TMEM163, SCG5, CHURC1-FNTB, SUSD1, MINPP1, H2BC9, SPANXN3, CXCL8, EFNB2, SSB, LRRC9, METTL5, SLC6A15, EVA1A, IGF2BP2, HMGN4, SNAPC1, ATP8B3, PPP1R18, ADAT1, HOXA11, DHCR7, ERAL1, LSR, SMKR1, CTCFL, TXNDC9, SSR3, PDIA6, GABRA3, H2BW1, HOXB8, C5orf58, PSMD7, CAV1, TRIB3, CCDC59, PKHD1, SQLE, EIF5A2, CTTN, STK17A, TPST1, CHRNA5, DSCAM, ERVV-2, TYW2, MME, FADD, CNTN5, C8orf33, HOXA10, TUBA1B, PAICS, FTH1, TTPAL, L1CAM, ELFN2, AMZ1, ARF3, XPR1, PFN2, RDH11, PLS3, ANAPC10, OR5M11, NAE1, PVR, OXCT2, PDGFA, CGB2, GALNT14, H2BW2, B4GALNT1, MR1, PSMA6, NIPSNAP1, SMYD2, ITGB6, CALB1, CHCHD2, FLNA, SLC20A1, STK3, TXNDC12, BCAP31, TBL2, TSPAN5, ZDHHC9, IFT20, SYT1, SLC35G1, PLK1, HNRNPC, LRP12, MARVELD3, KNSTRN, LRRC59, CDH6, CMC2, NAA11, SLC15A4, YWHAG, TTC7B, SCGN, UBE2Q1, KPNB1, ARL14EPL, TPTE2, IL1RAP, DCBLD2, TBL1XR1, GHRH, CRYBA1, ABL2, FADS3, BFAR, RRAS2, HPRT1, SURF4, PPME1, GALNT2, MPLKIP, CHST11, TMEM97, MAGEB2, SET, DERL1, GJB7, PON2, LAPTM4B, PNO1, CDC42EP3, NT5E, HSPH1, TXNRD1, SLC30A6, FSIP2, CT45A5, TOR1B, ENTREP3, SYT12, F2RL1, AMMECR1L, CYTH3, PCGF2, TMX1, HSPD1, SEMA3A, RELT, SERPINH1, DGKG, GPN1, ADORA2B, SMURF2, PXN, HAUS6, DKK1, ARMC10, HDIP1, TMEM185B, MAD2L1, DUSP10, IRF6, NRSN2, CHAT, TRIM15, NAT10, TINAGL1, HOXB9, NUP37, PSMD14, MAGEA9

Column: Table_5.xlsx-Sheet1-Biomarkers_indicates_better_survival
Caption: biomarkers. These were examined as the first step in establishing the risk model ( **Supplementary Table 5**)  The interacted genes from turquoise co-expression module, TCGA and GSE65858 datasets  Click here for additional data file
Genes (15): LMF1, SLC25A23, NKX2-3, PLXNB1, PPFIBP2, IL34, SACK1E, SH2D4A, RALGPS1, SIGIRR, PITX1, HLF, ZFP3, SIM2, N4BP3

Column: Table_5.xlsx-Sheet1-Biomarkers_indicates_poor_survival
Genes (29): MAP7D3, OAF, MYO1B, SCG5, KDELR2, INTS8, DERL1, ACTN1, NEK6, BASP1, INHBA, CMIP, ZNF281, CSF2, SERPINH1, AXL, CALU, MTDH, GOPC, SNAPC1, PLAU, DSE, FKBP14, MSC, ITGA5, PXN, DCBLD1, HSPH1, PVR
